Gene lists read by software from the paper's tables and supplementary files (Rummagene). Names were converted to human gene symbols, whatever the organism studied; row order is not kept.

Genes (27): HBEGF CD163 RIMBP2 C1QB MMP9 CCL2 EGF CXCL16 GDF15 PLAU THBS2 AREG INHBA THBS1 ADAM8 CD68 PGF MYO1F TYMP IL1B CTSK AHNAK2 CXCL8 XDH SERPINF1 CYTIP C1QC
Column: 41598_2019_49613_MOESM1_ESM.doc-0-Unnamed_0
Caption: in the CXCL16High group compared with the CXCL16Low group (Fig. 2A and Supplementary Table **S1**)  Supplementary Figure S1, Figure S2, Figure S3, Table S1, and Table S2

Genes (7): XDH THBS2 ADAM8 PLAU GAPDH AHNAK2 MMP9
Column: 41598_2019_49613_MOESM1_ESM.doc-1-Gene
Caption: in the CXCL16High group compared with the CXCL16Low group (Fig. 2A and Supplementary Table **S1**)  Supplementary Figure S1, Figure S2, Figure S3, Table S1, and Table S2

Paper: PMC6746802
